Paper: PMC11399685
Gene lists read by software from the paper's tables and supplementary files (Rummagene). Names were converted to human gene symbols, whatever the organism studied; row order is not kept.

Column: mmc1.docx-1-M
Genes (131): PMS1, FBXO22, FBXL20, PLAUR, AGFG1, MCFD2, BRWD1, SLC1A3, GPSM2, PCF11, DIP2B, PIMREG, RPL27A, CDCA7, BIRC2, MAPK13, MYH11, NPAT, LYAR, TLE3, SNRPA, MED31, TPM1, KPNB1, CDKN1A, ALKBH7, ARL6IP1, DRAM1, TBX3, CEP70, HSPH1, NUFIP2, EIF4G3, AHI1, EXOG, DNAJB6, TOB2, BUB1, TMEM140, ITGA2, YWHAH, SRD5A1, KLF13, PNN, UNG, TTC17, SOD2, INPP5K, UBE2D3, KDM5B, NPTX1, CDC27, IDO1, H2BC5, ECT2, E2F5, ETV4, BIRC5, DYNLL1, PLIN3, OLR1, SLC44A2, TGFA, CDK7, CCNB2, KIAA0586, CREBRF, FOXK2, ZCCHC14, ZNF24, RAD51C, ANKRD27, RBM14, RRP9, KHK, AGPAT3, ETV5, SLC17A2, USB1, G2E3, DIMT1, ACP3, DNAJB9, PLK1, PSMG3, CCNE1, MCM6, HILPDA, TPX2, LRATD2, HIF1A, MAGEF1, GRPEL1, CDC42EP1, STAG1, PDXP, HMG20B, TOB1, TIPE1, DUSP16, CENPE, NAB1, HSPA4, ANTXR1, WWC1, HSPA8, ADH5, LRRC17, GMFG, RBPJ, ITGA3, SLBP, RSRP1, FERMT2, NXF1, RAD21, HSD17B13, ZMYND19, ADGRE5, CDC25A, CCNB1, TMED7-TICAM2, RTN4R, MRPS18B, TRMT2A, CCZ1, SPAG5, LBR, CDC20, RPL37, CXCR4

Column: mmc1.docx-1-G1
Genes (237): PNN, MRPS18B, DHFR2, EIF4G3, KHK, HSPH1, RUNX1, DNAJB9, TOB1, MAGEF1, TNFAIP3, DIP2B, CDK7, BUB1, SLC44A2, CDC45, GINS2, PHTF2, BRWD1, TPM1, TTC17, TOPBP1, E2F8, RRM2, RPL37, OLR1, RAD18, CREBRF, RMI2, OSER1, MFAP1, MAPK13, GRPEL1, FEN1, USB1, KDM5B, HILPDA, AGFG1, RAD51AP1, HNRNPH1, MCM3, DLGAP1, NEIL3, ETV5, ORC3, LBR, ITGA2, AGPAT3, PIMREG, NXF1, NDC80, RAD1, CPA4, CREBZF, EXO1, ACOX2, MYH11, TRIM45, KLF13, PNRC2, SLC1A3, MSH2, DNAJB6, CIITA, TOB2, TCIM, EXOG, FBXL20, BIVM, GINS3, OTULINL, FOS, NAB1, CCNE1, MCM6, CCNG2, MPG, TYMS, LIPH, GMNN, HSPA8, USP1, PDXP, CCDC14, SP1, SEC62, UBE2D3, RAD21, ANKRD10, TRMT2A, ANTXR1, CENPU, SALL1, H1-0, CARHSP1, NPAT, MAP3K2, ACP3, HMG20B, PMS1, LRATD2, SRD5A1, DDIAS, ECT2, MZF1, SLBP, MAP3K8, CDC25A, DDX11, TLE3, ALKBH7, HSD17B13, RRP9, GMFG, TBX3, CDC6, ZCCHC14, AP3D1, MCM5, KIFC2, ZNF414, YEATS4, ITGA3, HSPB8, CPNE8, SNRPA, H1-2, MTDH, BARD1, PLCG1, DEPDC7, AP4B1, CLSPN, STARD4, ADAM22, RFC2, RBPJ, CXCL14, CCNB1, DIMT1, POLD3, CDC42EP1, PLK1, ADGRE5, BIRC5, C2orf69, CCZ1, UBR7, ZMYND19, MED31, HIF1A, HSPA4, RTN4R, E2F1, RBM14, CEP70, PLIN3, TIMP1, ETV4, SREK1, ENOSF1, SKA1, MCFD2, YWHAH, H2BC5, PAQR4, NPTX1, DRAM1, CENPQ, ZNF24, TTC14, INPP5K, RAD54B, TMEM140, STIL, WWC1, RRM1, GPSM2, RHPN1, ATAD2, CHAF1A, NUFIP2, DSCC1, POLQ, ARL6IP6, RIDA, FOXK2, DYNLL1, LYAR, CDKN1A, VPS25, CDC27, ATRIP, CCNB2, SLC17A2, PKNOX1, CDC20, RSRP1, LRRC17, RPL27A, UNG, E2F5, CHAF1B, TMED7-TICAM2, PCF11, PLAUR, FBXO22, WDR90, CDCA5, KPNB1, CDCA7, ASF1B, ADCK2, FANCI, FANCD2, DMXL2, ADGRG6, LMNB1, EZH2, EIF2A, ABCC5, TGFA, KRT78, NSUN3, RFC4, CXCR4, VMP1, CCL2, CDKN2AIP, MND1, C4BPB, CDKN2C, CASP2, CENATAC, ANKRD27, BRIP1, FAM111B

Column: mmc1.docx-1-S
Genes (156): FANCD2, CHAF1B, ORC3, TMPO, CDCA5, TUBA1B, CENATAC, RFC2, H1-2, ADGRG6, CDKN2AIP, RGS3, NEIL3, RAD18, BRIP1, CDC45, SALL1, SP1, POLQ, FANCI, YEATS4, CCNF, RAD54B, MTDH, TNFAIP3, PLCG1, MAP3K8, DMXL2, TRAIP, CKAP2L, MZF1, MPG, DDX11, CDKN1B, PHTF2, POLD3, ABCC5, NSUN3, STIL, WSB1, MEPCE, NDC80, ADCK2, CEP44, IL6, CCNA2, AP3D1, COQ6, TYMS, OTULINL, PIF1, SAP30, STAT5B, MUC1, TUBB2B, PNRC2, KIF11, H1-0, CASP3, KIFC2, CLSPN, EZH2, KRT78, SGK1, AP4B1, CPNE8, MELK, GINS3, FZR1, CCDC14, LIPH, ACOX2, STK17B, CENPU, FAM110A, HSD17B13, CEP76, UBR7, DEPDC7, KCTD9, TCIM, MAD2L1, PSMD11, RNF141, MND1, EXO1, TUBD1, CDKN2C, GNB3, FEN1, RAD1, FOS, ENOSF1, BRD8, MGAT2, TRIM45, USP1, RHPN1, SKA1, CARHSP1, C2orf69, SUCLG2, DLGAP1, NUSAP1, STARD4, WDR90, PAQR4, RUNX1, CIP2A, ADAM22, TOPBP1, TIMP1, OSER1, CXCL14, NLRP2, ATAD2, CTCF, RHOB, UNC5CL, TTK, CDCA8, RRM1, CPA4, VMP1, ASF1B, VPS25, SREK1, CCNG2, MAP3K2, TMEM132A, AURKB, C4BPB, HSPB8, TRIP13, RFC4, RRM2, CCN4, NNMT, KIF23, CCL2, ESPL1, PKNOX1, HNRNPH1, DDIAS, CENPQ, MIS18BP1, E2F8, LTBP3, DSCC1, LMNB1, RIDA, NCAPH, HP1BP3, CIITA, RAD51AP1, CYTH2

Column: mmc1.docx-1-G2
Genes (126): THBS1, SUCLG2, PIF1, FERMT2, ARHGDIB, TGIF1, CASP3, STAG1, SHCBP1, EBI3, CIP2A, CDC27, PIMREG, GAS2L3, OLR1, UACA, TTK, NUSAP1, CTCF, DNAJB1, MYADM, NFKB1, MYH11, ESPL1, AGFG1, HP1BP3, RBPJ, RAD51C, BIRC5, MAD2L1, CTNNA1, HMG20B, CDC20, TPX2, TOB2, BIRC2, IL7R, NCAPH, LBR, KIF11, CEP70, NLRP2, CXCR4, RNF141, TACC3, TIPE1, RGS3, TUBA1B, BUB1, INPP5K, PCF11, GLI1, SLC44A2, SMC4, EXOG, CDCA8, ETV5, DUSP16, TMEM138, ELANE, TMEM132A, SOD2, CDC42EP1, CREBRF, ADH5, AHI1, SGK1, E2F5, PLK1, CCNA2, TBX3, YWHAH, SLC17A2, NNMT, CKAP2, CCNB2, SLC35F6, ATF7IP, CCNF, WSB1, LRRC17, SRD5A1, PSMG3, CCNB1, FRZB, G2E3, KCTD9, SGCD, MGAT2, SPAG5, EXOSC9, DHX8, LTBP3, PSMD11, FZR1, STAT5B, MIS18BP1, RCAN1, ADGRE5, TRIP13, ANLN, SAP30, KIF22, GABPB1, BUB1B, HINT3, GPSM2, TUBD1, PBK, CENPE, RAD21, CIT, NUP35, BRD8, USB1, KIF20B, MAPK13, CDCA3, KIF23, IDO1, TMPO, ARL6IP1, KIAA0586, ECT2, FOXM1, SMAD3
